Source: Rummagene, which extracts columns of genes from supplementary tables. Genes are given as human symbols even where the study used another organism, and not in the table's order.

Genes (70): CACNB2, FBXL22, ANXA6, PBX3, BEND5, POU6F1, DNAJC18, TPM2, ADGRB3, SCHIP1, REEP2, PDZRN4, KIRREL3, EID1, HSPB6, CMTM5, LGALS1, NOVA1, HSPB8, FXYD1, TWIST2, LMO1, CASQ2, NIPSNAP3B, CORO2B, RERG, PKIG, CSRP1, PLEKHO1, PYGM, KATNAL1, GNG11, LGI4, SCRG1, ATP1A2, FEZ1, CADM3, CASQ1, KCNA5, EMP3, NKAPL, CACNA2D3, PKNOX2, LDB3, CPEB1, RGS9, CNKSR2, TMEM100, CFL2, ATP6V1G2, PLP1, CCDC69, PGM5, CDC42EP3, PDE7B, POU2F2, KCNMB1, GPR135, ANKS1B, INAFM2, HOXA4, ITGB1BP2, KCNB1, ANGPTL7, ZNF454, ST3GAL3, PSD, ASB2, TMEM35A, EPM2A
Column: Table_2.XLSX-venn-Only_CDH1
Caption: negatively correlated to CDH1 and positively correlated to CDH2, ZEB1, and TWIST2 were selected (**Supplementary Table 2**)  Click here for additional data file

Genes (84): ARMCX1, MYL3, FKBP7, VCAN, LIN7A, AOX1, MAGEL2, USP51, ISM1, RNF217, TUB, GLRB, LDOC1, NALCN, P4HA3, PLA2G5, GDF6, PRICKLE1, SV2A, GPX7, ACSS3, UBE2QL1, GXYLT2, RGS4, FGF1, ZFHX4, FN1, NREP, FGF14, CHN1, GRID1, KIRREL1, MFAP2, CHSY3, HHIPL1, GPC6, CERCAM, NCAM2, MXRA7, LBH, ARMH4, SPOCK1, EVC2, UCHL1, CCIN, MYH10, SDC2, THBS1, CTHRC1, B4GALNT1, THBS2, PTH1R, SMIM10, C8orf48, ZNF853, TRO, CHRD, SPARC, NOG, NTM, SUGCT, LRP12, HDGFL3, MAGEH1, PLPP4, RTL8B, ELOVL4, TENM3, SLC22A17, COLEC12, ZNF667, TUSC3, NUDT11, ST6GAL2, NACAD, CPE, PMP22, C1QTNF3, MMP16, LRRC17, LOX, PNMA8A, OLFML3, NUDT10
Column: Table_2.XLSX-venn-Only_CDH2
Caption: negatively correlated to CDH1 and positively correlated to CDH2, ZEB1, and TWIST2 were selected (**Supplementary Table 2**)  Click here for additional data file

Genes (54): ADAMTS10, SFRP4, MMP2, SFRP2, PTGIR, CLEC11A, FIBIN, FRMD6, MRAS, SERPING1, IGFBP6, OMD, DOK5, FBLN5, FBLN1, THBS4, MEOX2, ADGRA2, THY1, IGFBP7, IGFBP5, COL6A2, GGT5, FAM43B, GALNT15, FXYD6, PDGFRB, GLI1, EMILIN1, MEDAG, SYNDIG1, C1R, MSC, SORCS2, TMEM119, NTNG2, ASPN, MRC2, IGFBP4, C11orf96, PCDHGA12, ANGPTL2, SRPX, LRRC32, DACT1, NFATC4, CTSK, LRRN4CL, RARRES2, TIMP3, COL6A3, FBLN2, PLXDC2, SFRP1
Column: Table_2.XLSX-venn-Only_TWIST2
Caption: negatively correlated to CDH1 and positively correlated to CDH2, ZEB1, and TWIST2 were selected (**Supplementary Table 2**)  Click here for additional data file

Genes (61): FGF10, HEG1, ABI3BP, SYNPO2, MYOCD, KANK2, FAT4, TLL1, RBMS3, PTGFR, FHL1, RNF180, EML1, ABCC9, IRAG1, DAAM2, LSAMP, CPED1, RCAN2, DLC1, KLHL4, TCF4, PREX2, LTBP1, ZNF25, PRKG1, DIXDC1, CYBRD1, PDE3A, ARHGAP20, THSD7A, ZEB2, ADAMTSL3, NHSL2, NIBAN1, MDFIC, PALLD, ENTPD1, PLN, KCNT2, LMOD1, FILIP1L, MYH11, GLIPR1, PLCL1, PTPRM, GNB4, PGR, CNTNAP1, EPHA3, TNS2, ATP8B2, MCC, SYNE1, PABPC4L, ERG, A2M, PDE1A, ABCA6, LAMA4, QKI
Column: Table_2.XLSX-venn-Only_ZEB1
Caption: negatively correlated to CDH1 and positively correlated to CDH2, ZEB1, and TWIST2 were selected (**Supplementary Table 2**)  Click here for additional data file

Genes (11): C1QTNF2, TUBB6, GSTM5, MYL9, ZEB1, COX7A1, DNAJB5, CRYAB, GYPC, TGFB1I1, HSPB2
Column: Table_2.XLSX-venn-CDH1_AND_TWIST2_NOT_CDH2_NOT_ZEB1
Caption: negatively correlated to CDH1 and positively correlated to CDH2, ZEB1, and TWIST2 were selected (**Supplementary Table 2**)  Click here for additional data file

Genes (23): GPRASP1, GNAO1, C8orf88, MEF2C, LIX1L, PRICKLE2, FGF2, MAP6, MYLK, MAPK10, NEGR1, FILIP1, EBF1, PDZD4, FOXP2, BHMT2, POPDC2, NECAB1, MAP1B, ANGPTL1, ANK2, SYT11, NEXN
Column: Table_2.XLSX-venn-CDH1_AND_ZEB1_NOT_CDH2_NOT_TWIST2
Caption: negatively correlated to CDH1 and positively correlated to CDH2, ZEB1, and TWIST2 were selected (**Supplementary Table 2**)  Click here for additional data file

Genes (39): SERPINF1, CDO1, SYDE1, PRRX1, GFPT2, PCOLCE, LUM, COL3A1, TGFB3, COL8A1, GLT8D2, VIM, FGFR1, MFAP5, FAM180A, SCARF2, AEBP1, TIMP2, FNDC1, ISLR, MEIS3, ROR2, COL8A2, EFEMP2, BGN, ST6GALNAC5, BEND6, RAB31, CSDC2, ANTXR1, CCDC8, EFS, EVC, EFEMP1, VEGFC, MXRA8, FBN1, VGLL3, CDH11
Column: Table_2.XLSX-venn-CDH2_AND_TWIST2_NOT_CDH1_NOT_ZEB1
Caption: negatively correlated to CDH1 and positively correlated to CDH2, ZEB1, and TWIST2 were selected (**Supplementary Table 2**)  Click here for additional data file

Genes (17): EDNRA, PKD2, CLIC4, DOK6, AR, GHR, ECM2, MICU3, LRCH2, PEG3, AKT3, ZNF677, TRPC1, DSEL, KCNJ8, ZNF135, RASSF8
Column: Table_2.XLSX-venn-CDH2_AND_ZEB1_NOT_CDH1_NOT_TWIST2
Caption: negatively correlated to CDH1 and positively correlated to CDH2, ZEB1, and TWIST2 were selected (**Supplementary Table 2**)  Click here for additional data file

Genes (22): GUCY1A1, SPARCL1, BOC, ZNF521, TNS1, LAMA2, C1S, RUNX1T1, OGN, CRISPLD2, PODN, RSPO3, HMCN1, GUCY1B1, FGF7, RGMA, MFAP4, GREM1, DCLK1, COL14A1, MGP, PRELP
Column: Table_2.XLSX-venn-TWIST2_AND_ZEB1_NOT_CDH1_NOT_CDH2
Caption: negatively correlated to CDH1 and positively correlated to CDH2, ZEB1, and TWIST2 were selected (**Supplementary Table 2**)  Click here for additional data file

Genes (5): TUBA1A, PLPP7, ARHGEF25, COPZ2, GAS1
Column: Table_2.XLSX-venn-CDH1_AND_CDH2_AND_TWIST2_NOT_ZEB1
Caption: negatively correlated to CDH1 and positively correlated to CDH2, ZEB1, and TWIST2 were selected (**Supplementary Table 2**)  Click here for additional data file

Genes (17): SYNC, LIMS2, JAM2, CPXM2, AOC3, LAYN, ZCCHC24, ZNF385D, INMT, MRGPRF, CNRIP1, ADAM33, DACT3, TAGLN, C14orf132, TCEAL7, RHOJ
Column: Table_2.XLSX-venn-CDH1_AND_TWIST2_AND_ZEB1_NOT_CDH2
Caption: negatively correlated to CDH1 and positively correlated to CDH2, ZEB1, and TWIST2 were selected (**Supplementary Table 2**)  Click here for additional data file

Genes (23): HTR2A, PRKD1, TMEM47, DZIP1, ZNF423, VSTM4, GLI3, KCNE4, DCN, DDR2, OLFML1, PTGER3, TSHZ3, FLRT2, SLIT2, RECK, JAM3, DPYSL3, CCDC80, BICC1, SGCD, LHFPL6, FSTL1
Column: Table_2.XLSX-venn-CDH2_AND_TWIST2_AND_ZEB1_NOT_CDH1
Caption: negatively correlated to CDH1 and positively correlated to CDH2, ZEB1, and TWIST2 were selected (**Supplementary Table 2**)  Click here for additional data file

Genes (19): CLMP, CALD1, SSC5D, FBXL7, ACTA2, MSRB3, BNC2, RNF150, FERMT2, NDN, NAP1L3, STON1, CAVIN1, CLIP3, ENOX1, MAP1A, PDLIM3, PABPC5, ZFPM2
Column: Table_2.XLSX-venn-CDH1_AND_CDH2_AND_TWIST2_AND_ZEB1
Caption: negatively correlated to CDH1 and positively correlated to CDH2, ZEB1, and TWIST2 were selected (**Supplementary Table 2**)  Click here for additional data file

Paper: PMC8569557 (part 2 of 2)
